Source: Rummagene, which extracts columns of genes from supplementary tables. Genes are given as human symbols even where the study used another organism, and not in the table's order.

Genes (5): HECTD4, KBTBD2, ZDHHC16, CRELD1, ATAD2B
Column: 41588_2024_Article_1910.nxml-Table_2-HGNC_symbol; 41588_2024_1910_MOESM4_ESM.xlsx-Supp_Table_6-Supplementary_Table_6

Genes (1811): ACAD9, ECEL1, SLC1A4, RBBP8, CLCN1, CTC1, PCDHGC4, ATP13A2, RSRC1, LNPK, TUBGCP6, NDUFS1, RAB3GAP1, COA8, PRIM1, HTRA2, CTSC, CHUK, LIG4, ERCC2, RPE65, NARS2, TPRKB, DNAH11, CTSK, MEGF8, AGK, PNKP, MAN2C1, SPEG, CHSY1, LBR, AP5Z1, NPHS1, ATL1, GRHL2, THUMPD1, HAL, PRDM13, ADGRG6, CNTNAP2, HR, TRMT10C, B3GAT3, MINPP1, POLR3A, FLVCR1, KRT10, PPP1R15B, VAC14, CHRNB1, ACAD8, YARS1, ALOXE3, L2HGDH, SDHD, NADSYN1, CTSD, PRICKLE1, METTL23, ACY1, SACS, DPYS, GPSM2, TMEM107, MTMR2, MPI, NUP54, MCM3AP, PNPT1, NDUFB8, VPS33A, RFT1, SRD5A3, TARS1, ACAT1, ENO3, ETFB, SLC9A1, SERPINF1, SLC35D1, RAB33B, IFT140, ATAD3A, VMA22, HK1, PLOD1, CNTNAP1, NUP214, TRAPPC9, SLC33A1, WASHC4, AMT, WNT4, DENND5A, BMPER, TMEM237, XRCC1, UBR7, SELENON, CSF1R, CFAP418, EARS2, CCDC40, GNRH1, COL11A2, TMCO1, LRIG2, LYSET, CDH11, THRB, ARFGEF2, CRIPT, MAPKAPK5, FKBP14, PIDD1, NDUFB3, ADAT3, DNAI1, FRRS1L, MTFMT, SLC7A7, PCCB, WNT1, ADD3, CTSA, HADHA, TREX1, CRPPA, PNPLA1, SCO1, LONP1, FRA10AC1, ECM1, ACBD5, MTRR, ITGB6, COQ4, OGDHL, UQCRFS1, PRUNE1, BUB1, LMBRD1, FYCO1, DNAH5, TTC5, TPM3, FTCD, NPR3, SLC19A2, COG7, ERCC6L2, CYP1B1, GAA, DMXL2, CHAT, LAMA1, CLCNKB, DOCK8, CDH23, ALDOB, AP4M1, SLC12A6, XPC, FOXE3, DLAT, DNAJB2, TMEM70, NAGS, ERBB3, PUS3, RAB18, GFPT1, GPHN, NDE1, SLC25A46, BLTP1, D2HGDH, HACD1, IREB2, KLHL40, STIM1, DDX11, UFM1, ARHGDIA, COL7A1, OPA1, SPART, UBE3B, MRPL3, ACOX1, ATP9A, ITPR1, HERC2, DAG1, PIGL, PGAM2, WASHC5, TUBA8, SLC30A9, IL17RA, USP18, ELP1, TCTN1, FNIP1, EDEM3, ARV1, PTH, PCK1, ERCC5, ALG8, NDUFS6, ALDH7A1, RBCK1, VRK1, RPIA, KISS1R, ACTA1, POMT2, AGPS, HYDIN, PEX5, MFRP, PMM2, HADH, CYB5R3, CARS1, TMEM231, PLPBP, SH3PXD2B, RECQL4, LMOD3, CAV1, MUSK, MED27, NDUFA9, C2CD3, SLC25A15, EML1, TYRP1, DIS3L2, ALDH1A3, PLXND1, HOXC13, PEX12, MFN2, INPP5K, EIF2AK3, MESD, CTNNA2, ACER3, LETM1, TECPR2, LEPR, SLC2A2, DDC, SLC25A1, RAB3GAP2, PHGDH, LAMA2, SBF1, OPA3, TRIM32, BLOC1S6, UMPS, SMG8, PDE6G, GUSB, SELENOI, ZFP57, SCAPER, CFAP300, MED23, INTS1, SLC5A5, FERRY3, NGF, DDOST, BUB1B, DNAJC6, SECISBP2, ABHD16A, ASPH, STX11, TBX19, HARS2, INPPL1, GSS, PGAP2, COX15, TMX2, COG4, RSPH4A, IVD, ST3GAL5, DYNC1I2, TANGO2, NDUFA10, PAX3, DUOXA2, YARS2, PTS, VSX2, COG6, MGAT2, GALT, ARSA, ALG2, ST14, BCKDHB, TRPV6, SLC16A1, CCDC88C, WNT10A, TMEM218, MYH3, PLCB4, NDUFS8, AGT, GFM2, RTEL1, LAMC3, MBOAT7, TUBGCP2, B9D1, ACADVL, KREMEN1, USB1, LINGO1, RMND1, ISG15, SLC4A1, HSPG2, FGF8, TPI1, ALPL, MYO5B, MOCS2, LHB, NUP107, RNASET2, EXOSC3, IDUA, DST, TXNL4A, GNE, FASTKD2, CLDN10, CIT, SPTBN2, IL12B, DHTKD1, LSS, NECTIN4, MRAP, BCAS3, SUCLA2, PARN, GPT2, POR, DCDC2, ABCB11, GDF1, PIGK, SNX27, BBS5, XYLT1, FLG, VARS1, PRKDC, RASGRP1, NUP133, MBTPS1, NEK8, JAK3, CPT1A, SARS1, CORO1A, WDR73, CDK10, BLM, BRCA2, PNPLA2, ODAD3, TAF13, INS, ERCC8, PUS1, ABCA12, MC4R, PEX7, PMPCB, CIB2, NDUFS4, DBT, SLC39A4, LRAT, SNX14, AHI1, COQ6, SLC6A5, TRAIP, TELO2, SPINT2, PIGB, RALGAPA1, NDUFAF4, PEX1, WFS1, PC, RIN2, BRCA1, MYL11, KNL1, PGM3, NALCN, ROR2, OTUD6B, BCKDK, RAX, POP1, IER3IP1, COG5, MEGF10, TSFM, PAX1, ADAMTS10, CRTAP, LMBR1, CYP27B1, WDR62, NAPB, SLC2A10, RSPO4, CPT2, CSPP1, STXBP2, COQ2, CYP7B1, OSGEP, CHST14, SCN9A, EDN1, GALK1, OCLN, SIL1, NANS, SGPL1, TRIP13, SURF1, TP53RK, TRAK1, PIEZO1, LEMD2, CCDC32, FGF3, GALE, GLDC, VPS13B, ZFYVE26, HLCS, COL6A1, PKLR, RNF168, DBH, GP9, DHPS, SAMHD1, COL3A1, NUP188, FUCA1, PYROXD1, DIAPH1, DNAH1, PSAT1, LRPPRC, ELMO2, EPRS1, DLL3, B4GALT7, NT5C2, NDUFA6, ECHS1, SC5D, XPA, MPV17, AQP2, TMEM222, BRAT1, RSPH3, UVSSA, PNP, SMOC2, ATCAY, GTF2H5, RARB, AGMO, DGAT1, PPT1, BMPR1B, MED11, EPB42, AGRN, EDARADD, WDR1, LIPE, NAGLU, SLC46A1, PLOD2, NBN, LIPT2, RNASEH2C, VPS45, BSCL2, SAR1B, PGM2L1, CYP2R1, TTN, DDHD1, CA2, ABCC6, TBX15, TMEM138, DARS2, IL10RB, CLMP, RNASEH2B, ADA, SLC4A4, C1QBP, ARMC9, HYAL2, MYPN, GARS1, MCEE, SOX18, DPYD, IQCE, EPCAM, MFSD8, COL9A3, PDE2A, SLC10A7, MCM4, WARS2, IFT54, FKBP10, MSTO1, KCNJ11, INPP4A, TRAPPC6B, UQCRB, GLRB, LZTR1, DPM1, SLC12A1, KRT85, PKP1, BCAT2, MEOX1, TMEM147, SLC24A1, NKX6-2, BCS1L, NDUFA12, WDR11, PRSS56, KCNV2, GRID2, AGA, DNAAF3, HPDL, PALB2, PPP1R13L, ATP6V1E1, AKR1D1, MDH2, TRAPPC4, PIP5K1C, CPS1, NTRK1, ACE, COL12A1, CYP4F22, GCDH, KIF1A, MATN3, PLCB1, GHR, ALDH4A1, PRF1, TGM1, IFT80, NDUFS2, RPGRIP1, SLC24A4, PIBF1, IFT122, NEU1, CLN5, MARS1, CEP104, NPR2, TMEM38B, AFG2B, OTULIN, NPHP1, DMP1, UNC45A, COL6A2, NIPAL4, ALKBH8, ADAM22, MAN2B1, SLC12A3, ATP6V1B1, SCUBE3, NAGA, POMK, MYF5, PIK3R1, PSAP, CEP63, HELLS, TRAPPC12, PLEKHG5, SPG21, PAH, SMO, CCDC47, ACADSB, TRIM37, POMGNT1, CDT1, PANK2, ADK, LYRM7, IGF1R, ONECUT1, COL6A3, HPGD, PGM1, MLYCD, PISD, RNF216, FANCM, ACADS, FAM149B1, CSTA, ZMYND10, NFU1, HEPACAM, RYR1, RARS2, ATIC, ATP6V0A2, MPLKIP, MITF, RNASEH1, RUBCN, ORC4, VPS13D, TIMM50, EDNRB, SLC5A7, GDF5, ABHD12, HPS6, PEX3, SLC12A5, SQSTM1, LGI4, PIGG, LRP5, UROS, YY1AP1, GRIK2, MYLK, GMPPB, BBS9, HEXB, PTPN14, GJC2, SLC25A22, RSPO2, FH, DRC1, HSD3B7, PAN2, PREPL, EVC2, SUFU, MED17, PXDN, TRIT1, HIKESHI, HIBCH, KIF7, FKRP, ST3GAL3, TMEM260, GFM1, AP4S1, COX10, APTX, ALMS1, LIPN, IFT52, CLP1, ZNF407, FANCD2, UGT1A8, MTO1, POU1F1, TYROBP, ERLIN1, SEMA3A, MAPRE2, ABCC8, CACNA1B, DHFR, POLR1C, FIBP, TDRD7, HPS5, POLR3B, CUL7, CDC45, POLE, COL11A1, TRNT1, NRROS, DRC2, GAN, EXT2, CKAP2L, GNS, CYP27A1, KCTD3, MYMK, LIPT1, TP73, GLUL, NUDT2, SPG11, COLEC11, CNPY3, NDUFAF1, ADCY5, EIF2B1, MTR, SPINK5, VLDLR, PMP22, AGL, VPS11, PPIB, AP1S1, EPG5, NCAPG2, DYNC2H1, ALDOA, WDR45B, TBX4, TREM2, ADAMTS15, PCBD1, DNAJC21, PTPN23, EIF2B2, RINT1, HMBS, DUOX2, PIGT, IFT74, GLYCTK, COL25A1, QDPR, NRCAM, PRKRA, SLC26A2, CNTN1, RRM2B, AIMP1, CYP2U1, TOGARAM1, FEZF1, PIGO, TNFRSF11A, NAXD, MTRFR, AGPAT2, PIGP, HPSE2, TNNT3, BRIP1, NDUFAF3, DEGS1, SLC25A12, FAT1, EIF2B4, NKX2-6, CFAP410, ALG6, PIGQ, LIAS, SLC39A14, IGFBP7, DYNC2LI1, LFNG, JAG2, FAM20C, COG1, SIX6, EVC, CDCA7, MKKS, PNPLA6, CA5A, HYLS1, SOST, MFSD2A, PHYH, HYAL1, SNAP29, COL9A2, BBS1, HERC1, DHX37, ASS1, ABAT, FAM20A, POC1B, ARL13B, IFT27, MTHFS, MRPS22, COG8, GNPTAB, SMARCAL1, NADK2, ADSL, LAMB2, STAT5B, SDHB, FUT8, NHP2, AGXT, MLPH, GOSR2, SUMF1, ISCU, EMC1, CEP120, ABCA2, FRAS1, CLDN1, NUP62, TTC19, MOGS, TENM3, FBP1, FARS2, FANCF, PCCA, UBE4A, ALDH5A1, GORAB, MGME1, SMPD4, FITM2, MYO7A, MED25, EXOSC8, SPTBN4, MMP2, UBA5, HOXB1, PRSS12, WNK1, COL13A1, CHKA, VMA12, IFT43, NDUFAF5, JAGN1, AFG3L2, SEC24D, RAPSN, ADAMTS18, SCP2, TBC1D2B, VPS41, DNM1, SLC6A9, BBS2, SLC37A4, UNC80, ALX3, COL17A1, DDR2, TAF6, BBS10, PEX2, CCBE1, PIGU, NGLY1, PEPD, STAT2, GCSH, DCPS, IFT81, SDHA, PIGN, VAMP1, TPK1, RIPK4, ACADM, SPG7, ADGRG1, MMADHC, DPH1, ADAMTS17, KIFBP, GLIS2, TONSL, SULT2B1, ODAD1, GUCY1A1, PTRH2, DNAAF1, CFAP298, TRMT10A, NDUFV2, METTL5, IL11RA, TOP3A, PTH1R, DHCR7, NPC1, PUS7, ERCC6, FAM161A, ANKLE2, GLIS3, GFER, QRSL1, HES7, HTRA1, CWC27, SKIC3, FREM1, CCDC8, COA7, ASCC1, SCN4A, CLN6, XYLT2, CTSF, COLQ, HS2ST1, NPHS2, NRXN1, MYSM1, GBA1, FDXR, PITX3, PEX19, CRYAA, DYM, TAT, GAMT, GEMIN5, UQCRC2, POC1A, GLRA1, TET3, RSPO1, KATNB1, ACO2, SDCCAG8, WNT3, GPAA1, ZNF142, NARS1, RAD51C, UCHL1, PCYT1A, NT5C3A, CILK1, OXCT1, PDSS1, DOK7, NBAS, TRPM1, MMAA, MANBA, AK2, GBA2, MARS2, PLOD3, THG1L, MRPL44, CLCN2, SLC39A8, RNASEH2A, LHX3, SLC25A42, LARP7, CHKB, LMNA, ROGDI, SH3TC2, HEXA, NFASC, PGAP3, GJA1, HSD17B4, NCAPD2, CPAP, TDP2, PLAA, ADAR, DHODH, ZNF335, GCH1, TMEM63C, PCDH12, GLE1, LDHA, GCLC, TWIST2, DONSON, DNASE1L3, HINT1, HSPD1, SLC45A1, ASPA, VPS13A, ALAD, SPARC, STAMBP, ARL3, DDHD2, LPIN2, SLC52A2, ALDH1A2, MAB21L2, AIPL1, LIFR, KDM5A, GYS1, CHRNG, DOHH, AP4B1, RNPC3, AP4E1, ETFDH, CLDN16, PYCR2, TBC1D20, PPIL1, TPP2, TSHB, CPSF3, GDAP1, UGP2, CTU2, TRHR, LRRC56, AARS1, MCPH1, SUGCT, PRKG2, ARSB, RIPK1, CD59, PYGL, ZFYVE19, ASNS, BRF1, COL27A1, ESCO2, RIMS2, SMG9, ITPA, OXR1, CAVIN1, TNFRSF13B, NDUFAF8, AUH, DNAH9, WDR19, IBA57, SP7, STRA6, TCIRG1, AARS2, ACTL6B, MMACHC, MMUT, KIF14, CAPN1, MC2R, NPC2, FLNB, ETHE1, TRAPPC2L, PIGH, FBLN5, GYS2, FLVCR2, TRMT1, DSP, PCYT2, ALOX12B, SLC27A4, GAD1, PDP1, CPAMD8, ALG9, STAC3, SLC17A5, NEB, OPLAH, EMC10, CHRNE, ANO5, FARSB, ATR, ATPAF2, MASP1, GLRX5, ZBTB24, BIN1, FANCE, CWF19L1, UBR1, GLB1, WWOX, TYR, SLC39A13, DNM1L, ITGA3, ATM, CSTB, STAR, HOXA1, ATP1A2, XRCC4, CDSN, SMN2, HPS4, ZMPSTE24, CDK5RAP2, GNPAT, LTBP2, IARS2, SASS6, MYO5A, ODAD2, LRBA, TCTN3, UFC1, FBXL4, MYO18B, KY, MYH7, IARS1, SEPSECS, DSG1, SPRED2, JAM3, PIEZO2, CTNS, IQCB1, NHLRC1, GEMIN4, LRP2, EDN3, MECR, SLC6A3, SEC23A, CTDP1, UQCRQ, ALS2, FANCA, ELOVL4, STUB1, SCN1B, CACNA2D2, PKHD1, TNR, TAC3, AFG2A, BBS7, UGDH, GALNS, EIF2B5, HPS3, COL4A3, PSPH, PLEC, LINS1, HYCC1, LZTFL1, TNXB, CYC1, NDST1, FDX2, HAX1, ALG11, SERPINH1, SPR, TAPT1, P3H1, TSEN2, APC2, POMC, AMPD2, DYNC2I2, WNT7A, FOXN1, PDE6H, GALNT2, COQ7, COL18A1, BCKDHA, RAB27A, TBCK, TK2, POLG, LTBP1, GNPTG, MGP, ALDH3A2, ITK, ORC1, HMGCL, EIF4A3, INSR, IRX5, SPAG1, JUP, ASPM, CC2D2A, IGF1, NECAP1, SYT2, CACNA1D, EPM2A, ADAMTS2, FTO, POMGNT2, CDH3, FOXRED1, CISD2, FAT4, BLNK, CEP152, NUP88, GPX4, DPH5, CBS, GUCY2C, COQ8A, CNNM2, PRMT7, PEX10, NDUFA8, TSHR, TACO1, ERCC3, CRYBB1, RARS1, ADARB1, NUBPL, KCNJ10, DNAAF4, CRB2, ROBO3, SIGMAR1, SLC25A26, TMEM94, TMEM216, MAB21L1, KIDINS220, PPOX, ANO10, PIGC, DARS1, PCNT, WDR81, SLC25A3, POMT1, AAAS, MRE11, OBSL1, TALDO1, TSEN15, PPA2, MRPS2, KIAA0586, GOT2, SDR9C7, LARS2, SLC25A4, DNAAF5, PDE10A, LTBP3, IGHMBP2, DCHS1, CLPB, AMACR, FANCG, SFXN4, STIL, SLC6A19, FREM2, RSPH1, TOR1A, FZD6, WNT10B, PYCR1, CHRNA3, AASS, PET100, POMP, NDUFS7, CCNO, DEAF1, MIPEP, STN1, TTC8, TSEN54, SUOX, GZF1, CLN3, KDM5B, ALG14, GMPPA, ADAMTS9, KIF1C, FANCC, TRAF3IP2, B4GALT1, CYP26B1, ACSF3, MTHFR, PARS2, GALC, ANTXR1, KARS1, PPFIBP1, YIF1B, MYH11, DSE, KCNMA1, DNAH10, CYP24A1, PRDX3, EIF2B3, NHEJ1, SLC6A17, P4HTM, NMNAT1, PEX6, RELN, CARS2, RSPRY1, RSPH9, BHLHA9, KYNU, FGD4, FSHB, CLDN19, TWNK, EGFR, ABHD5, GTPBP2, SAMD9, TMEM165, LYST, TSPEAR, ALG1, HMOX1, PMS2, EXOSC5, NSUN2, DAW1, PRDM12, UQCC2, MNS1, VPS33B, DYNC2I1, DNMT3B, SVBP, COL4A4, VDR, UNC45B, HAAO, GRIN1, HACE1, AP3B2, LAMB1, B9D2, DGUOK, CP, DNAAF2, SLC13A5, MTPAP, CPOX, CDC6, SMN1, KDELR2, ERCC4, AP3B1, CENPF, SMPD1, MMP13, VPS37A, LRPAP1, FMN2, EIF3F, PLA2G6, ARL6, MOCS1, DPAGT1, DSTYK, GATM, TUBGCP4, PROP1, SCYL1, CLN8, GOLGA2, SHMT2, ABCD4, CRADD, SETX, MLC1, BPNT2, GRM1, KLHL41, ASAH1, SARS2, DNAJC19, SLC19A3, DTNBP1, NSRP1, AHCY, LARGE1, DCAF17, PGAP1, CA8, OTOGL, DHCR24, CFAP53, MCCC2, TTI2, NTNG2, MMAB, RAB23, UROC1, TUSC3, ELAC2, TYMP, ADPRS, GNB5, ITGA7, G6PC1, PSMB8, GTPBP3, KISS1, CENPE, ISCA2, DDB2, FA2H, TMEM67, CPLANE1, TBC1D24, SEC23B, NDUFAF6, ST3GAL1, GTF2E2, GPC6, TMTC3, RPGRIP1L, TBC1D23, AMPD1, AGTPBP1, EFEMP2, SKIC2, WDR35, PIGS, SMOC1, GJB3, CACNA1S, EGR2, DES, DHDDS, CRYAB, ORC6, MICU1, PNPLA8, CRB1, ENPP1, PLCE1, SZT2, TPM2, ITGB4, STAT1, ENTPD1, COL1A2, EXPH5, WDPCP, DDX59, EDAR, TNNT1, BBS12, VARS2, SBDS, PMPCA, ERCC1, UBE2T, TBX6, TMEM126B, CRBN, ASL, NPHP4, TKT, KLHL7, DNA2, TPP1, DOCK7, PDHX, B3GLCT, SLC4A11, SFTPB, MCOLN1, WDR4, FOXE1, MFF, DOCK6, NEMF, CAPN15, EFL1, FANCI, DNAJC12, CC2D1A, CSGALNACT1, GLI1, ITGA8, GSX2, MVK, TRAPPC11, SLC5A6, ERLIN2, MRPS34, TH, ALX4, KCTD7, TBXAS1, NDUFV1, FBN1, MCCC1, NNT, C12orf57, SLC35A3, IPO8, ISCA1, FAH, PEX11B, COA6, INVS, KIAA0753, MYBPC1, ARG1, CEP290, B3GALT6, GLDN, CFL2, BMP1, TSEN34, ACAN, CAMSAP1, ODAPH, C2orf69, FANCL, ATP8B1, TMPRSS6, TTC7A, SLC25A20, ALG3, SLC18A3, CEP41, EXOSC9, HMGCS2, AP1B1, TASP1, BOLA3, ATP6V1A, CHMP1A, MADD, NAXE, TRPM6, AIRE, SLX4, LTBP4, ZNF423, B3GALNT2, EXTL3, MAT1A, SDHAF1, MAN1B1, PCARE, TTC21B, PIGV, HOXA2, SLC25A19, SLC35A1, SLC22A5, ATG7, UPB1, PRRT2, YRDC, SERAC1, TCN2, PTF1A, DRC4, GBE1, NDUFA2, TCTN2, ITCH, EMG1, COX16, POLR1D, PI4KA, KCNE1, ADA2, SOD1, BANF1, ACP5, ATOH7, COASY, RLBP1, DPM2, PNPO, FIG4, ATP5F1D, RBP4, LRIT3, QARS1, ATP5F1A, BTD, MPDZ, FCSK, FAR1, MESP2, BBS4, LEP, FADD, PEX14, NPHP3, ALX1, GYG1, HMX1, TBC1D32, RTN4IP1, CERS3, GRM6, PPP1R21, HPS1, RXYLT1, CANT1, ARL6IP1, TBCD, COX20, CEP164, CLPP, B4GAT1, NKX3-2, HPCA, THOC6, NHLRC2, MPDU1, DNAI2, B4GALNT1, INPP5E, TAF8, PDSS2, GPI, FASLG, VIPAS39, DOLK, CHST3, PHKG2, CRLF1, SLC52A3, PEX16, MYOCD, NDUFAF2, KCNQ1, GRM7, PFKM, SLC35C1, ATP8A2, DNAAF11, NECTIN1, GRIP1, SCARB2, PKD1L1, IFT172, FOLR1, CEP55, PLK4, PRG4, HPD, SYNE1, TACR3, TGDS, CRYBB3, MICOS13, ANAPC1, IHH, IL17RD, MMP21, FLAD1, ITGA6, RFX6, PIGM, CEP57, TRIP4, CEP135, KIAA0825, CLCN7, DNAAF19, NEK1, KCNJ1, RETREG1, SYNJ1, TUFM, PDHB, ATP7B, GRN, SLC25A38, COLEC10, SGSH, ADAMTSL2, ATAD1, MTHFD1, EOGT, LRP4, TRIP11, GNRHR, HGSNAT, SLURP1, IQSEC1, CD151, NDUFS3, MCIDAS, COQ9, C19orf12, TOR1AIP1, CCDC134, FGF23, PAPSS2, GCM2, COX6B1, TERT, GLS, OSTM1, PEX13, DNAJC3, CHRNA1, CEP83, SUCLG1, ATP2A1, RTTN, TG, ALDH18A1, MAG, IL10RA, KPTN, UNC13D, ETFA, HESX1, WRAP53, TPO, HADHB, PRODH, BSND, ALG12, CAD, BLOC1S3, VPS53, FKTN, PEX26, SLC18A2, GM2A, SCARF2, CHRND, STRADA, WRN, COL9A1, TOE1, DPM3, MKS1, NEK9, DCC, DLD, PIGY
Column: 41588_2024_1910_MOESM4_ESM.xlsx-Supp_Table_5-Unnamed_1

Genes (1817): MYO5B, HERC2, DBH, ERCC3, MSTO1, SCN1B, KNL1, HPCA, WNT4, FOLR1, ATOH7, NFU1, PKD1L1, GP9, SNAP29, UBE4A, PANK2, PDSS1, HPS5, MPDU1, KISS1R, ALG6, GALE, WDR1, IGHMBP2, SERPINF1, SLC4A4, SDHD, RFT1, SDHAF1, TMEM218, PHGDH, ZFP57, SMO, AMT, KATNB1, PSMB8, ST3GAL1, POU1F1, UQCC2, TXNL4A, CLCN7, NDUFAF1, VPS13A, ARHGDIA, ALDH1A3, CORO1A, SLC9A1, STN1, STAMBP, SLC25A38, TPM3, UFC1, GNPAT, RMND1, BCKDK, NDUFB3, NEU1, STAT2, PRUNE1, CHRNG, MRPS34, MAB21L1, PIGN, MMAA, LDHA, FIG4, SELENON, HTRA2, KCNJ11, FLAD1, NNT, ATP1A2, AP4E1, DRC1, FSHB, LSS, IFT74, WWOX, CLDN19, ACADVL, MMUT, RPGRIP1L, RRM2B, GLIS2, HLCS, DDR2, LZTR1, TRPM1, NAGA, RAB27A, ATP2A1, MPV17, NAXE, WARS2, COLEC10, KIF1A, CHRNB1, AP3B1, SPEG, WDR81, TMEM216, GTPBP3, ANTXR1, TIMM50, RTTN, OXR1, TOE1, CKAP2L, WDPCP, LRP5, ACE, RNASET2, XPC, UROS, ZNF335, UCHL1, TSHB, CAVIN1, TMEM231, PDE6G, ATL1, CARS1, TPK1, COL1A2, HS2ST1, ITCH, EPRS1, NEMF, RARB, OCLN, GLRA1, ETFA, GTF2H5, PEX1, CRPPA, TMCO1, MYSM1, HOXA1, GRN, POMT2, IER3IP1, GJC2, IFT52, MGME1, TGM1, GRIK2, EIF2B2, SLC7A7, PARS2, ARL6IP1, TWIST2, LRP2, PUS7, NCAPD2, ALG11, UVSSA, SIX6, OTUD6B, DHODH, SGPL1, KIAA0825, LYSET, FARSB, ADAMTS9, BTD, TBX19, PLEC, IL11RA, DCHS1, LTBP1, WASHC4, COQ9, QRSL1, ACAD8, MCCC2, KCNJ1, MITF, ADA, PCCB, CLDN1, FOXRED1, MTHFS, MYH7, GMPPB, BBS1, XYLT2, GFM1, MOGS, TNXB, ALDH18A1, PFKM, CYP27B1, GPAA1, COG6, TBX4, CEP135, CP, ABCB11, TMEM222, COLEC11, CTSF, ARFGEF2, VPS13D, CERS3, MRE11, ASCC1, ONECUT1, CTDP1, UQCRC2, COA6, MOCS1, LIPT2, SMG8, MYMK, ERCC8, IVD, EXOSC9, PDE2A, UFM1, BSCL2, UMPS, HTRA1, GLDN, PEX7, RPGRIP1, CYP4F22, COL7A1, PMS2, LFNG, SUGCT, LRPPRC, CTSA, MICU1, VMA22, DNASE1L3, RSPRY1, TENM3, CPT1A, DNAAF11, RAB33B, CAV1, LAMB1, AGXT, SCAPER, EXTL3, PRKDC, TRIM37, LMBR1, TNNT3, COQ6, ASAH1, SLC5A5, EXT2, PLOD3, SLC1A4, TGDS, BMP1, PGAM2, ESCO2, CLN5, PROP1, FTO, MED17, BBS5, DIAPH1, PKP1, SGSH, SPART, GMPPA, NHEJ1, NEB, ORC4, CEP83, KPTN, CCDC8, GOSR2, UBA5, DCAF17, RSPO4, ABHD16A, ORC1, ASPM, ARSB, ALAD, BCKDHA, SLC45A1, COL27A1, PEX6, TREX1, LPIN2, DNM1L, HAL, GLUL, DOHH, ASPH, GPC6, COL13A1, MCM3AP, ATP7B, IQSEC1, DNAJC3, NAGLU, TYRP1, ENO3, LONP1, GOT2, COASY, FUCA1, CLCN2, ALPL, NPC1, KIFBP, POP1, CA2, TBC1D7, ACAD9, B3GALNT2, MYL11, GAS2L2, TMEM107, TTC19, VSX2, PALB2, CEP41, PPA2, CPAMD8, DSP, CHMP1A, ARSA, LRAT, IL17RA, AMPD2, PEX16, CLN3, DSTYK, INVS, B4GALNT1, MTPAP, ACO2, CHKA, CTSK, YARS2, LGI4, ARL6, FANCF, LAMC3, ATPAF2, ELAC2, WNT10A, MKKS, TONSL, LINS1, YRDC, GCSH, CRTAP, ADPRS, PIGP, TMEM260, DNAAF1, TTC21B, GLRX5, XYLT1, KCNMA1, BBS10, DONSON, OSTM1, NDUFB8, NALCN, UQCRFS1, AGL, MRAP, MVK, HSD17B4, NT5C3A, EARS2, WDR45B, TAF8, MASP1, CRB1, KIDINS220, BSND, IL10RB, DPAGT1, RPE65, HMGCL, CC2D2A, LIPE, TSFM, AGRN, PNPLA8, NBAS, KREMEN1, CCDC88C, COL25A1, SUFU, GLRB, SLC10A7, SPG11, CDCA7, BOLA3, HPD, AFG2A, PNPO, DNAJB2, BLM, INTS1, PIGV, LIPN, SDHA, AGA, ALOX12B, PXDN, MED11, PEX11B, UBR1, SLC6A9, PIGH, SURF1, MAPRE2, DOK7, FGF8, SLC6A3, TNFRSF13B, WNK1, SLC25A1, PLXND1, MDH2, SCO2, SOX18, SLC17A5, PIGT, MATN3, CRLF1, WDR35, PPP1R21, SYT2, ACSF3, RIN2, THRB, ACADS, MYLK, SLC12A1, WDR73, RIPK4, WDR62, POLR3A, TBC1D24, GDF1, MYH3, GRID2, PARN, MC4R, FLVCR2, CFAP298, SLC25A15, AASS, GRHL2, TYMP, SIGMAR1, MAN1B1, NHLRC2, KCTD7, LYST, NDUFAF2, DPM3, NDUFA8, MANBA, PIGL, WFS1, ERLIN2, FAT1, SLC6A5, C2orf69, TRMT10A, C12orf57, PEX12, ATIC, SPARC, AGTPBP1, AAAS, ROR2, TACR3, NAGS, TH, TPO, CHST3, VPS45, IFT122, TRPV6, FOXE1, PSAT1, SLC6A17, ANAPC1, DNAH5, KDELR2, XPA, ADK, ASL, LINGO1, WRN, TBCD, RBP4, PEX19, SLC25A12, UBE3B, LMBRD1, GRM1, ETHE1, KDM5B, GJB3, SLC27A4, DENND5A, FOXN1, ATP8B1, MYF5, P4HTM, ECM1, PDE6H, CLPP, LRRC56, AIMP1, ELP1, FIBP, KY, ALG3, SLC5A7, HELLS, GNS, NUP54, TERT, BCKDHB, CEP290, TARS1, ODAD3, CPOX, PMM2, MESP2, KCNQ1, SLC25A19, TTN, EIF3F, CRYBB3, ATP6V1E1, ABCC8, QARS1, THOC6, PNPLA2, NPHS2, FAT4, SDHB, PEX10, VPS33A, HR, COG1, POLE, KIAA0753, TSEN15, TBCK, COA8, ASPA, COL9A3, ORC6, TBC1D32, ACBD5, IFT43, PPP1R15B, KISS1, WNT1, TG, PSPH, ACAT1, MTRR, EDEM3, ADAMTS17, MARS2, EGR2, DHCR24, NANS, NPC2, CSTB, NDUFA6, VAC14, ALG8, UGT1A1, NFASC, HPS4, DNMT3B, GNPTG, IFT140, SPTBN4, ODAD2, SLC35C1, ADGRG6, PKHD1, SECISBP2, DCPS, HYCC1, NARS2, FCSK, ADAMTS2, PEX5, TYROBP, UBR7, DNAJC12, SUOX, COX16, SLC52A3, SLC39A8, SLURP1, APC2, DARS1, CDC45, PEPD, RARS1, PLK4, GNRH1, BUB1B, SEPSECS, GPX4, TRAK1, ISCA1, SLC25A20, KRT10, RELN, TRPM6, DHX37, LARP7, DYNC2I1, TMPRSS6, AP1B1, MCOLN1, PRICKLE1, UROC1, SLC16A1, NGF, CRYAB, HPS6, NKX6-2, KLHL7, GOLGA2, DST, RBCK1, CHRNA3, PRRT2, TPI1, BRIP1, TRAPPC4, TRAPPC6B, MAN2B1, EPB42, EFEMP2, PNPLA6, DBT, HSD3B7, FASLG, BPNT2, FMN2, VPS37A, RSPH4A, ROGDI, ODAD1, PNPT1, CDSN, FANCC, DHDDS, ERCC6L2, TAF6, ERBB3, POLR1C, VAMP1, EFL1, RSPH9, NDST1, SEC23B, RNF168, MTHFR, CHUK, NPHP3, XRCC4, SQSTM1, NECAP1, ABAT, GLIS3, RPIA, DUOX2, AFG3L2, RNF216, PMPCA, TSEN34, ATP9A, RNASEH2A, SH3TC2, EIF4A3, TSPEAR, CFAP410, SUCLA2, FITM2, PCK1, ST3GAL5, CLN6, DES, DCC, IFT27, COL11A1, RETREG1, AGMO, PDE10A, ERCC6, FANCG, PYGL, XRCC1, GALNT2, SLC12A5, SMG9, ZMYND10, INSR, CLN8, SLC37A4, GUSB, LRIG2, NKX3-2, DOCK8, POMK, PIP5K1C, FASTKD2, TYR, PIEZO1, CIB2, MLYCD, ADAMTS18, NDUFAF5, KARS1, HOXC13, MESD, MMADHC, PCDHGC4, POR, DYNC1I2, NAPB, MED25, HPS3, EML1, PLOD1, DNAH10, GAD1, EXPH5, ACTL6B, CCDC40, ASS1, ADCY5, ABHD12, LEPR, TRIP4, SCN4A, LEMD2, CRB2, HIKESHI, DSE, MMP2, TUSC3, DOCK7, KRT85, PAN2, CLPB, NARS1, WNT3, DHTKD1, DLL3, MAG, FADD, IREB2, SEC23A, PRF1, YY1AP1, PGAP1, RNPC3, HADHA, FBXL4, DNAI1, ATP13A2, HPS1, GALT, VMA12, NIPAL4, RAB3GAP2, DGAT1, CHAT, AP1S1, FA2H, GCH1, MNS1, MTFMT, NUP133, COX20, TUFM, AKR1D1, FBN1, CTNS, AP4B1, EDNRB, TBC1D2B, CYC1, RAB23, PMPCB, BCS1L, RSPO2, CWC27, FYCO1, DPH5, SPG7, FANCD2, DDHD1, TRAF3IP2, ATP5F1D, CRYBB1, MYO7A, CDH3, ITGB6, PEX26, LHX3, POLR1D, COL6A1, CNTNAP2, HPSE2, CEP164, ARL3, WDR19, PRKRA, MIPEP, RBM8A, MICOS13, NDUFV2, COQ8A, BLNK, COX6B1, ALDH5A1, CA5A, IHH, MFN2, IL17RD, IARS2, GNPTAB, CPS1, STRADA, PHYH, PRDX3, MRPL44, FZD6, PIGS, CACNA1D, MBOAT7, PRMT7, FUT8, C19orf12, SCO1, UNC13D, HMOX1, UGP2, FAM20C, TUBGCP2, AGPAT2, MFSD8, WASHC5, TTC7A, SLC22A5, CAD, CNNM2, C1QBP, NSRP1, CACNA1S, TRAPPC12, PIGO, GAA, BRCA1, PCCA, SBDS, FRA10AC1, MCM4, PIGU, DOCK6, SLC35A3, NGLY1, WDR11, NEK1, FREM2, TAPT1, KCNV2, BMPER, DDOST, HMX1, ALG2, GDAP1, GAN, PYCR2, CYP24A1, TET3, LHB, EPG5, ACADM, AMACR, PIGC, PIGQ, GJA1, NRCAM, MEGF10, EXOSC8, PREPL, FANCE, SLC35D1, GYG1, LIG4, NDUFS7, GDF5, NPR3, HYDIN, EGFR, PPOX, CSF1R, PIGG, CHST14, FANCA, GPSM2, BUB1, NBN, BRAT1, DNAAF5, LAMA2, RXYLT1, COL11A2, CTSD, ADAT3, DNAAF19, ZNF142, CTNNA2, BLOC1S6, NPHP1, ERCC4, KYNU, B3GALT6, GCLC, LRBA, VPS41, EXOSC3, MMP13, GNRHR, TBXAS1, CCDC47, TUBGCP4, COG7, EDN3, TNFRSF11A, SLC4A1, HYLS1, ITGA6, GLE1, SRD5A3, MYBPC1, PHKG2, PISD, INS, PPT1, EVC, SULT2B1, CLMP, SCN9A, GLI1, CRIPT, IBA57, FRRS1L, SLC13A5, ZFYVE19, DYM, SPINK5, CLCNKB, PLOD2, NUBPL, CFAP418, SLC25A22, SDR9C7, COLQ, ACY1, CYP27A1, SZT2, MC2R, EDARADD, USB1, DNA2, NMNAT1, DLD, UNC80, SMN1, ISCA2, IPO8, MFRP, SAMD9, UQCRB, C2CD3, PC, SIL1, ABHD5, VARS2, METTL23, VPS53, POMP, ALDH1A2, ALMS1, ALG14, DNAH11, TBC1D23, OGDHL, MMP21, MUSK, NUP107, FAM149B1, RALGAPA1, CEP57, MGAT2, MTO1, SLC33A1, ALDH4A1, DOLK, CLDN16, LRP4, POMT1, NHP2, SLC25A26, ACOX1, EXOSC5, RNASEH2B, YIF1B, SLC52A2, SLC12A6, ADAMTSL2, NEK8, TRIP13, VARS1, ISG15, PPP1R13L, MEOX1, TMEM126B, MTHFD1, PPIB, TSEN2, BHLHA9, SPAG1, ALG1, AQP2, DGUOK, NHLRC1, SEC24D, SCARB2, BBS12, PTH1R, PRDM12, PLCB1, TOP3A, HPDL, EPM2A, DCDC2, COL18A1, PRSS56, DUOXA2, PAX3, TRIP11, NECTIN1, LIPT1, TMTC3, COG8, TCTN2, TALDO1, B9D1, CDH11, COA7, ATP5F1A, ATP6V1B1, TRMT10C, PIGB, TBCE, PLCE1, ANO5, AP5Z1, ST14, FANCI, RSRC1, FLVCR1, GUCY1A1, MTRFR, MADD, CCDC39, SLC25A3, PDHX, HOXA2, FOXE3, NSUN2, FLG, ATM, GLB1, L2HGDH, ZNF407, ELOVL4, IL12B, ABCC6, IGF1, TUBA8, CHRND, EIF2B3, DNAH9, GRM7, BRF1, GCDH, NTRK1, TREM2, TKT, SOD1, HSPD1, MAB21L2, MED23, BRCA2, PIBF1, ATCAY, HEXA, TTI2, OTOGL, ALDOB, CDC6, GBE1, TDP2, FKRP, DYNC2I2, GLYCTK, PTPN23, FNIP1, LARS2, NDUFV1, ROBO3, ECEL1, AP3B2, DHCR7, PKLR, PGM2L1, CACNA1B, NADK2, EMG1, AMPD1, LTBP3, COL4A4, FKBP10, KIAA0586, NDUFS4, CCDC32, SLC24A4, JUP, SDCCAG8, VRK1, RTEL1, AIRE, DAW1, SLC24A1, MCCC1, ADAM22, SMOC1, CEP63, SLC30A9, PTF1A, COL12A1, CCDC134, NDE1, POMGNT1, GSS, EIF2B5, ECHS1, COQ4, ATG7, GZF1, SLC39A14, CAPN15, TPP1, NDUFS2, IGF1R, GAMT, JAG2, ATP6V1A, TSHR, FGD4, PRG4, PIGY, AARS1, SLC25A46, HGSNAT, PLA2G6, ERCC2, FDXR, PRKG2, DPYD, PCYT2, PCNT, OXCT1, PLEKHG5, TCTN1, USP18, SMPD1, STAT1, NDUFA10, MPLKIP, NAXD, GUCY2C, PIGM, CHKB, SKIC3, NECTIN4, TTC8, RAB18, ACER3, SLC26A2, ADAMTS10, CEP55, PAH, HACD1, DPYS, EVC2, CACNA2D2, PTPN14, CRBN, TRMT1, TMEM38B, SUMF1, GORAB, PAX1, BBS9, KIF7, ARMC9, ZFYVE26, ABCA12, DNAAF3, SMPD4, P3H1, HAAO, GPI, RTN4IP1, SCARF2, CWF19L1, RSPH3, SLC18A3, SPINT2, STXBP2, CFL2, CPAP, TMEM147, DPM2, KCNE1, CNTNAP1, ALOXE3, SLC35A1, WRAP53, AGK, RFX6, ADGRG1, MMACHC, TOGARAM1, FAM161A, ALDH3A2, GYS2, RSPH1, VLDLR, CC2D1A, COX15, DDX11, STAR, DTNBP1, CTSC, SLC19A2, CENPE, POC1A, CTC1, TMEM70, SEMA3A, SCYL1, FLNB, PIGW, RAX, FAM20A, BCAT2, RAPSN, SLC39A13, TDRD7, MTMR2, PNPLA1, ABCA2, CSGALNACT1, PUS3, NUP214, SNX27, RAB3GAP1, MED27, EPCAM, SETX, NT5C2, CUL7, TAC3, TOR1AIP1, DDX59, TOR1A, ATP6V0A2, HERC1, ITK, SLC2A2, PRODH, SFXN4, UBE2T, TRIT1, CDK5RAP2, NDUFS8, POLR3B, COL9A2, CNTN1, GATM, RYR1, ANO10, DHFR, SPTBN2, HINT1, AP4M1, ERCC5, VIPAS39, KCNJ10, JAGN1, LARGE1, VDR, COG4, PGAP3, CYP2R1, SHMT2, ZBTB24, PIEZO2, AK2, PAPSS2, MLPH, FKBP14, SLC39A4, ITGA3, B4GALT7, ARG1, HOXB1, HES7, FRAS1, POMC, BLTP1, AGT, MTR, GNE, PCDH12, STX11, RECQL4, SLC18A2, NDUFS1, ADSL, ERLIN1, HEPACAM, GYS1, VPS13B, ENTPD1, SLC5A6, HMGCS2, FANCL, DSG1, ISCU, D2HGDH, NDUFAF3, HESX1, TUBGCP6, MPI, RNASEH1, ABCD4, PLAA, SERPINH1, BBS7, RSPO1, FTCD, SUCLG1, RIMS2, PSAP, SMN2, INPP5E, SLC12A3, ALG12, GFER, FH, ALKBH8, COQ2, IRX5, CILK1, KDM5A, YARS1, FGF23, HPGD, PNP, ALX4, ALS2, MAPKAPK5, TRIM32, GLS, PPIL1, CSPP1, RINT1, MYO5A, PDP1, ITGB4, TMEM94, CFAP53, TCTN3, BBS2, MOCS2, ACP5, CARS2, MAT1A, MMAB, JAK3, PDSS2, DDHD2, PIDD1, AIPL1, PRDM13, NUDT2, NCAPG2, MFSD2A, PGM3, LMNA, CDK10, EIF2B1, TANGO2, PPFIBP1, INPP4A, ODAPH, EDN1, CEP104, TELO2, DEGS1, MAN2C1, B4GAT1, TMEM237, FERRY3, GPHN, SFTPB, ATAD1, SKIC2, NDUFAF8, STAT5B, HYAL2, TP53RK, RLBP1, CISD2, NPR2, GTF2E2, SMOC2, PTRH2, RBBP8, GM2A, PCYT1A, PCBD1, SACS, NRROS, ELMO2, OPA3, SLC25A4, TMEM165, CCBE1, IDUA, QDPR, WNT10B, TCN2, THG1L, HMBS, LEP, MRPL3, ALX1, PNKP, ACTA1, ASNS, CYP1B1, CYB5R3, SBF1, DNAI2, KIF14, NEK9, ACADSB, TWNK, ALDOA, AHCY, ITGA7, B3GAT3, TASP1, CDT1, GLDC, APTX, ITPA, GARS1, EOGT, ZNF423, POMGNT2, TPM2, ATP8A2, NUP188, CRYAA, MBTPS1, STAC3, DRC4, DNAJC21, RIPK1, TTC5, NUP62, ENPP1, KLHL41, LIFR, LTBP2, COL6A3, NDUFAF4, OPLAH, GBA1, CDH23, PTS, SERAC1, UNC45A, B9D2, FANCM, SCP2, TP73, NDUFAF6, UGDH, CLCN1, CTU2, CYP2U1, TPP2, NPHP4, COG5, ITPR1, AFG2B, NADSYN1, ANKLE2, EMC10, TNR, TNNT1, VPS11, GRIN1, AUH, CD59, CBS, MCPH1, CPSF3, TRHR, ERCC1, MCIDAS, TBX6, DDB2, NUP88, OSGEP, CANT1, NDUFS6, PMP22, GEMIN4, DEAF1, COX10, SPG21, NPHS1, CSTA, SARS2, SAR1B, PUS1, IQCE, CYP26B1, MLC1, ADAMTS15, GALK1, TPRKB, IGFBP7, SP7, IL10RA, DAG1, INPP5K, AARS2, ARV1, MEGF8, EIF2AK3, DYNC2H1, WNT7A, LNPK, SASS6, COL6A2, CAMSAP1, MYPN, DIS3L2, PYCR1, SLC19A3, CHSY1, ZMPSTE24, ADA2, GBA2, IFT172, ALDH7A1, GTPBP2, LRPAP1, HADH, NKX2-6, LIAS, IFT81, FDX2, SMARCAL1, FGF3, VPS33B, SAMHD1, DHPS, TBC1D20, PYROXD1, DPH1, BCAS3, PEX13, PCARE, MRPS2, FAH, ACAN, FKTN, BMPR1B, TCIRG1, PET100, SPRED2, SELENOI, FBP1, PLPBP, AHI1, COL4A3, CFAP300, TMEM138, UQCRQ, LZTFL1, SOST, GRIP1, G6PC1, ST3GAL3, HSPG2, ATR, MGP, COQ7, NRXN1, IFT80, GFPT1, GALC, KCTD3, PEX2, CEP120, HACE1, PGAP2, COL17A1, DMXL2, NDUFA12, COL9A1, TRAPPC2L, METTL5, STRA6, THUMPD1, HK1, CAPN1, GPT2, TRAIP, DNM1, B3GLCT, ADARB1, TSEN54, PDHB, HEXB, FARS2, PIK3R1, PRSS12, POC1B, STIL, PLCB4, UNC45B, EMC1, BANF1, MCEE, SLC46A1, LMOD3, GEMIN5, TECPR2, MKS1, BLOC1S3, MRPS22, SYNE1, GSX2, SCUBE3, LRIT3, MARS1, STIM1, SLC6A19, LAMB2, SC5D, FBLN5, CD151, IQCB1, EDAR, OTULIN, CPT2, PGM1, MYO18B, WDR4, CRADD, FAR1, GHR, MYH11, HYAL1, UPB1, CA8, LYRM7, GNB5, AP4S1, DNAH1, SPR, IARS1, BIN1, ATAD3A, OBSL1, CIT, GALNS, JAM3, CLDN10, TRNT1, HARS2, COL3A1, DRC2, RNASEH2C, TRAPPC11, CYP7B1, INPPL1, RARS2, SH3PXD2B, POLG, SLC25A42, ALX3, SVBP, HAX1, AGPS, SNX14, CCNO, NTNG2, ALG9, MINPP1, DYNC2LI1, STUB1, KLHL40, IFT54, DPM1, PEX3, MFF, DDC, LBR, SLX4, RUBCN, SLC2A10, SYNJ1, HADHB, ADAR, EIF2B4, GFM2, CLP1, CENPF, TBX15, CNPY3, CEP152, TMX2, DNAAF2, TMEM63C, DNAJC6, FEZF1, NDUFA9, DMP1, TK2, ITGA8, PI4KA, TRAPPC9, PITX3, PTH, CHRNE, LTBP4, NDUFS3, DNAJC19, ETFDH, FREM1, LAMA1, B4GALT1, PIGK, TACO1, LETM1, RASGRP1, BBS4, MYOCD, PEX14, HIBCH, KIF1C, OPA1, TAF13, SLC4A11, MPDZ, DNAAF4, DLAT, DARS2, ADD3, ETFB, RAD51C, ARL13B, MECR, TMEM67, PRIM1, TAT, CPLANE1, GCM2, GRM6, CHRNA1, NDUFA2
Column: 41588_2024_1910_MOESM4_ESM.xlsx-Supp_Table_5-Unnamed_2

Paper: PMC11525179
